Paper: PMC8226699
Gene lists read by software from the paper's tables and supplementary files (Rummagene). Names were converted to human gene symbols, whatever the organism studied; row order is not kept.

Column: genes-12-00813.nxml--Gene
Caption: IL14 (Table 2). We also performed positive analysis for lampreys Ils and ILs receptors (**Table 3**)  Positive selection test for ILs and ILs receptors expressed in lampreysIL1BIL17BIL17CIL17DIL17EIL14IL16IL41ReceptorIL1R8IL1RAPIL13RA1IL6RBIL31RCNTFRCRFL1CSFRIL20RAIL17RAIL17RDIL17REIL8R
Genes (17): CXCL8, IL10, IL10RA, IL16, IL17A, IL17RA, IL1A, IL1R1, IL2, IL2RA, IL32, IL34, IL4, IL4R, IL6, IL6R, TXLNA

Column: genes-12-00813.nxml--Interlukin
Genes (16): CNTFR, CSF1R, IL13RA1, IL16, IL17B, IL17C, IL17D, IL17RA, IL17RD, IL17RE, IL1B, IL1RAP, IL1RAPL1, IL20RA, IL25, TXLNA
